Paper: PMC6563083
Source: Rummagene, which extracts columns of genes from supplementary tables. Genes are given as human symbols even where the study used another organism, and not in the table's order.

Column: behavsci-09-00047.nxml--Neural_Protein; behavsci-09-00047.nxml--Protein_Name; behavsci-09-00047.nxml--Protein
Caption: reported masses, that some were probably neuronal and glial proteins. We have listed in **Table 5**  Assignment of neural protein identity by molecular mass (in kDa)S100BSNCAMBPTauMAP2TubulinMAGNFP
Genes (6): GFAP MAG MAP2 MBP S100B SNCA

Column: behavsci-09-00047.nxml--Corresponding
Caption: reported masses, that some were probably neuronal and glial proteins. We have listed in **Table 5**  Assignment of neural protein identity by molecular mass (in kDa)S100BSNCAMBPTauMAP2TubulinMAGNFP
Genes (5): MAG MAP2 MBP S100B SNCA
